Paper: PMC12211274
Gene lists read by software from the paper's tables and supplementary files (Rummagene). Names were converted to human gene symbols, whatever the organism studied; row order is not kept.

Column: 12879_2025_Article_11152.nxml-Table_2-75_immune_pathway_genes
Genes (11): HLA-A, HLA-B, HLA-DPA1, HLA-DQA1, HLA-DQB1, HLA-DQB2, HLA-DRB1, MICA, MICB, PDCD1, TIGIT

Column: 12879_2025_Article_11152.nxml-Table_2-Unnamed_1
Genes (11): BTN3A2, HLA-C, HLA-DPB1, HLA-DQA2, HLA-DRA, HLA-DRB5, ICAM1, ICOS, ITGB2, SELP, TLR4

Column: 12879_2025_Article_11152.nxml-Table_2-Unnamed_2
Genes (11): BTN3A1, CD274, CD276, CD40, CD80, ICOSLG, LAG3, PDCD1LG2, SLAMF7, VSIR, VTCN1

Column: 12879_2025_Article_11152.nxml-Table_2-Unnamed_3
Genes (11): CCL5, CD28, CD70, EDNRB, IFNA1, IFNA2, IL4, TGFB1, TNFRSF9, TNFSF4, VEGFB

Column: 12879_2025_Article_11152.nxml-Table_2-Unnamed_4
Genes (11): CD27, CX3CL1, CXCL9, HAVCR2, IFNG, IL10, IL12A, IL13, IL2, TNF, TNFSF9

Column: 12879_2025_Article_11152.nxml-Table_2-Unnamed_5
Genes (10): ARG1, CD40LG, CXCL10, ENTPD1, GZMA, IL1A, IL1B, KIR2DL1, PRF1, VEGFA

Column: 12879_2025_Article_11152.nxml-Table_2-Unnamed_6
Genes (10): ADORA2A, BTLA, CTLA4, HMGB1, IDO1, IL2RA, KIR2DL3, TNFRSF14, TNFRSF18, TNFRSF4
